Paper: PMC5069955
Gene lists read by software from the paper's tables and supplementary files (Rummagene). Names were converted to human gene symbols, whatever the organism studied; row order is not kept.

Column: sys004162037st2.xlsx-Table_S2-Unnamed_2
Genes (60): ACLY, ACTR1A, ATP5F1B, ATP5MF, CAD, CCT3, CCT5, CDC42, CPS1, CYC1, DECR1, DLG1, EEF1A1, FARSA, GALNT7, GANAB, GAPDH, HADH, HNRNPM, HSPA1A, HSPA1L, HSPA4, HSPA8, HSPA9, HSPB1, HSPD1, KRT13, LDHB, MCM3, MYH9, PFKP, PHGDH, PKM, PRDX1, PSMD3, RPL38, RPS3, RUVBL1, RUVBL2, SDHA, SEC23A, SEC23B, SEC24B, SERPINH1, SFXN1, SFXN3, SLC1A5, SLC3A2, TARS1, TCP1, TKT, TUBA1A, TUBA1C, TUBA4A, TUBB, TUBB3, TUBB4A, TUFM, UQCRC1, UQCRC2
